Paper: PMC9986451
Gene lists read by software from the paper's tables and supplementary files (Rummagene). Names were converted to human gene symbols, whatever the organism studied; row order is not kept.

Column: Table1.DOCX-0-CAV1
Caption: Click here for additional data file
Genes (251): ACADVL, ADD1, AGR2, AIFM1, ALOX15, AMFR, ANKS4B, ANKZF1, APAF1, ARFGAP1, ASNS, ATF3, ATF4, ATF6, ATF6B, ATG10, ATP2A1, ATP2A2, ATP6V0D1, ATXN3, AUP1, BAK1, BAX, BBC3, BCAP31, BCL2, BCL2L1, BCL2L11, BFAR, BHLHA15, BOK, BRSK2, CALR, CASP4, CCDC47, CCL2, CCND1, CDK5RAP3, CEBPB, CFTR, CHAC1, CLU, COPS5, CREB3, CREB3L1, CREB3L2, CREB3L3, CREB3L4, CTDSP2, CTH, CUL7, CXXC1, DAB2IP, DCTN1, DDIT3, DDRGK1, DDX11, DERL1, DERL2, DERL3, DNAJB11, DNAJB12, DNAJB14, DNAJB2, DNAJB9, DNAJC10, DNAJC18, DNAJC3, EDEM1, EDEM2, EDEM3, EEF2, EIF2AK2, EIF2AK3, EIF2AK4, EIF2B5, EIF2S1, EP300, ERLEC1, ERLIN1, ERLIN2, ERN1, ERN2, ERP27, ERP29, ERP44, EXTL1, EXTL2, EXTL3, FAF2, FBXO2, FBXO6, FCGR2B, FGF21, FICD, FKBP14, FLOT1, FOXRED2, GET4, GFPT1, GORASP2, GOSR2, GRINA, GSK3A, GSK3B, HDGF, HERPUD1, HM13, HSP90B1, HSPA13, HSPA1A, HSPA5, HYOU1, IGFBP1, ITPR1, JKAMP, JUN, KDELR3, KLHDC3, LMNA, LRRK2, MAGEA3, MAN1B1, MANF, MAP3K5, MBTPS1, MBTPS2, NCK1, NCK2, NFE2L1, NFE2L2, NPLOC4, NRBF2, OPA1, OS9, P4HB, PARK7, PARP16, PDIA2, PDIA3, PDIA4, PDIA5, PDIA6, PDX1, PIK3R1, PIK3R2, PLA2G6, PMAIP1, PML, POMT2, PPP1R15A, PPP1R15B, PPP2CB, PPP2R5B, PREB, PSMC6, PTPN1, PTPN2, RASGRF1, RASGRF2, RCN3, RHBDD1, RNF103, RNF121, RNF139, RNF175, RNF183, RNF185, RNF186, RNF5, RNFT1, SCAMP5, SDF2, SDF2L1, SEC16A, SEC31A, SEC61B, SEL1L, SERINC3, SERP1, SERP2, SESN2, SGTA, SGTB, SHC1, SIRT1, SRPRB, SRPX, SSR1, STC2, STT3B, STUB1, SULT1A3, SVIP, SYVN1, TARDBP, TATDN2, TBL2, THBS1, THBS4, TLN1, TMBIM6, TMCO1, TMEM117, TMEM129, TMEM33, TMEM67, TMTC3, TMUB1, TMUB2, TMX1, TNFRSF10B, TOR1A, TP53, TPP1, TRAF2, TRIB3, TRIM13, TRIM25, TSPYL2, TTC23L, TXNDC12, UBA5, UBAC2, UBE2G2, UBE2J1, UBE2J2, UBE2K, UBE4A, UBE4B, UBQLN1, UBQLN2, UBXN1, UBXN4, UBXN6, UBXN8, UFC1, UFM1, UGGT1, UGGT2, USP13, USP14, USP19, USP25, VAPB, VCP, WFS1, WIPI1, YIF1A, YOD1, ZBTB17
